Gene lists read by software from the paper's tables and supplementary files (Rummagene). Names were converted to human gene symbols, whatever the organism studied; row order is not kept.

Genes (562): ITGA4, LRRFIP2, FEM1C, PAX5, REV3L, DUSP1, LRRC8C, KPNA3, NRP1, DMTF1, RASSF3, FMNL2, MPZL1, TNPO1, CNST, LRR1, QSER1, PPP3CC, LYN, FLI1, ARID2, REST, PDIA4, BCAS4, HOXA10, CCNJ, MCL1, WDR76, LEF1, RCBTB2, STIM2, MTREX, PDS5A, TOMM70, HSPE1, PIK3CA, PTPRR, USP33, CASP3, PRMT3, APIP, ESYT2, PPM1B, ITM2B, NUDT3, NOL8, ASPH, BTG1, ARHGEF7, PRIMPOL, FKBP5, OTUD4, ATL2, EMB, HMGB1, RASSF5, RHOH, BCAT1, GABPB1, SYT1, RBM48, KDM6A, LYPLA1, BMP2K, MTO1, NNT, RAPGEF6, AP3S1, NIPBL, NEGR1, CDK6, RANBP9, PAPOLA, SCLT1, PROSER1, GUCY1A1, HMGB2, PBX3, THAP5, MEIS1, RO60, UBE2H, HLX, CXCR4, RELCH, GALNT2, FBXL5, KBTBD3, ATP8A1, LEPROTL1, EXOSC8, ANKIB1, GAB2, HIVEP2, BCL6, DEPDC1B, RAP2B, SESTD1, PCNP, SRI, TFB2M, STK17B, AASDHPPT, SYK, STAG2, TIA1, SIAH2, SMCHD1, VGLL4, ZC3H12C, RESF1, KIF11, DUSP22, WNK1, PRSS12, DRAM2, CAMK2D, WIPF1, ZNF398, NIN, CELF2, FAM120AOS, ARL5B, PTDSS1, SCML4, AKAP9, TUBA1B, HIPK3, RBM12B, TM9SF3, GALNT7, TNFSF4, JMJD1C, SQLE, RMI1, DIS3L, USP13, MTERF3, MGST2, PPP4R3B, WDR33, NSMAF, SPATS2L, SERBP1, UCHL5, PDPN, MYB, SENP6, KRAS, SERINC5, ZBTB10, SSBP2, FLT3, CDKN2C, CISD1, POLR1F, NRIP1, SDHAF3, RNF125, PLCB1, SLC1A4, CPEB2, PMAIP1, IGF2BP3, RUNX2, PICALM, TSHZ1, FBXO5, DDB2, FNDC3A, CTCF, IGF2BP2, RAB33B, RNASEH2B, SAP30, NAA38, CNOT6L, MID1IP1, PPA2, MIS18BP1, RNF220, TBC1D5, BCL11A, KCTD20, RBM26, PRDM2, C21orf91, ECHDC1, ZFP91, JKAMP, DNM1L, TWF1, CLASP1, C9orf40, PDS5B, TCF12, CCNE2, MPC2, GABPA, UBE2J1, PELI2, AFF4, CDKN1B, IPMK, XBP1, SOS1, MAPK6, NDUFC1, ANXA2R, AKIRIN2, PELI1, FAF1, GOLIM4, TARBP1, KIAA1958, LIN54, CDC50A, UBXN7, GPCPD1, PCMTD1, ZBED5, MLH1, DEPDC1, N4BP2, DBF4, AEBP2, C4orf33, HOXA7, MRPS30, CTBP2, TRA2B, ARID4A, ZFX, MINDY2, TMEM41B, TTPA, MLLT11, RAD21, PALM2AKAP2, AAK1, LSM14A, IFT80, IRF2, HNRNPU, TTC7A, FRMD4B, PTGER4, CDK14, GDI2, SLC12A2, MSL2, FBXL4, LAMP5, PSMC2, RUNX1, MIA2, DAD1, KCNQ5, UCK2, REEP3, NAA16, FCHSD2, PLD1, ERG, CHAC2, MKLN1, FGD6, KCMF1, PAICS, MND1, RRAGA, PHC3, C3orf38, MAN1A2, FBXO33, PPP2R5C, CENPP, HIF1A, ADAM17, ABHD17B, DR1, PPP1R12A, APBB1IP, USP1, ZHX2, TMEM243, HSPD1, SMC2, ST8SIA4, PRKAA1, ANAPC10, PPP3R1, KMT2E, GNAQ, TRAF3IP2, ZNRF1, IRF2BP2, IKZF1, RB1CC1, CHIC2, MIDEAS, TMEM123, C9orf85, LMNB1, GGPS1, SMAP2, BCLAF1, STK38, ABRACL, ZFHX3, CREB3L2, ARHGEF6, CPSF6, FUT4, ATP2A2, GOLPH3, KRIT1, ATP1B3, ABCE1, RAG1, MBNL1, TFRC, LPAR6, TRIM24, CITED2, TOP2B, ERBIN, MTDH, FAM120A, NR3C1, HNRNPR, PEX1, PPP1CB, SLFN11, TMPO, DICER1, MCFD2, NOCT, NEK7, PXT1, VPS13A, BICD1, VCPIP1, GPBP1, ATXN7L1, EIF3E, MBNL3, PTEN, ARID1B, SLC38A1, SUPT3H, L3HYPDH, MEF2A, EDEM1, LNPEP, BAHCC1, ERLEC1, DCAF16, SCAF11, SYPL1, AMOTL1, PDHX, ZBTB35, LRIG1, EBAG9, EBF1, HNRNPK, VWA8, PPP4R3A, ST7L, WEE1, APPL1, BCL2, PSMA1, GLRX5, KLLN, TTBK2, CDC42SE2, GNB4, CUL1, ABHD15, DGKD, FAM78A, LUC7L2, MAPK14, MYCBP2, RPAIN, BBX, TOPORS, SETD5, MEF2C, ANP32E, TCEA1, HECTD1, MAML3, TMEM64, FRY, SOX4, CDC42SE1, RBBP8, ERO1A, SLC22A16, HP1BP3, PRKCE, CCPG1, ESCO1, GNG5, ATXN1, NSMCE3, ADAM10, EPM2AIP1, ASB3, ETNK1, SRP54, FAIM, SMC4, KDM1A, PDE4DIP, CASD1, ETV6, RSBN1L, DECR1, ELOVL5, LDLRAD4, LAPTM4A, STT3B, MAN2A1, CEPT1, SRSF8, MEX3C, TAPT1, CARNMT1, RNF19A, PAN3, PGRMC2, PPP2R5A, CCN2, LMO4, ATRNL1, POLR3G, WBP4, MOB4, DNAJB9, LPXN, CASP8, AFF1, TICRR, VEZT, FDFT1, RNF168, MBLAC2, PRDX1, HADH, DDHD1, UBASH3B, FGF9, ALG5, ETS2, FBXW4, CLEC14A, ARID4B, USP47, ATP5PF, UVRAG, HOXA9, HMGN3, UHRF2, NUP88, SPIN1, BLK, BCL7A, ARL6IP5, ARPP21, CYTIP, RASSF1, GREM1, PIGN, EZH2, GPR150, TBC1D31, SPRY2, ATG12, SLC25A40, RCSD1, SKP2, APOLD1, LNP1, RHOBTB3, CHST11, HHEX, ATP6V0D1, ZEB2, ELF1, YBX3, TBC1D14, NAA15, TIFA, BAG2, FOXP1, FNBP4, MYC, ARID5B, PCNX4, NAP1L4, PROM1, MED13L, PPAT, ADK, ATP11B, SPEN, VPS13B, PHIP, SLAIN1, TWIST1, ZCCHC8, FBXO11, PAK2, ZC3HAV1, ENDOD1, ZNF143, PARP8, KLRK1, UBN2, DCAF6, CCND3, MAT2B, TRAPPC8, TGFBR2, RSBN1, VAV3, MAP3K20, CAPZA1, DHX29, CYFIP1, IKZF2, MAD2L1, GIN1, PLCL2, E2F8, ARPP19, PNP, PITPNC1, SLAIN2, CGGBP1, CAND1, PCDHGC3, LMBRD2, NHLRC3, CTSC, DYRK1A, SMAD9, DNAJB6, SLTM, ZCCHC7, SPTBN1, TNFAIP8, USP38, CHORDC1, TRIM25, PSMG1, NCAPG, TTC39C
Column: mmc1.xls-MLLN_AF4_H3K79me2_RS411-MLL_AF4_H3K79me2_RS411; mmc1.xls-RS411_SEM_common_AF4_MLLN_K79Me-MLL_AF4_H3K79me2_RS411_n_603
Caption: (Figures 1B–1D). We identified 603 gene targets that met all three criteria (Figure 1D; **Table S1**)  Table S1. MLL-AF4 ChIP-Seq Target Genes in RS4;11 and SEM Cells, Related to Figure 1

Genes (1822): FAIM, ACBD5, MRS2, SPCS2, ST3GAL3, GIN1, HLTF, SGTB, PPP3CC, CDC42SE1, POLH, TRAF6, PROSER1, KLLN, CCNJ, ZMAT3, NR2C1, TUBGCP3, FDFT1, NARS2, UBE3D, SPIN1, CBFB, FLT3, ENTPD5, H2AX, KCTD20, ARK2N, STAM2, RICTOR, LRRC1, PARP9, IBTK, HEATR5B, AMOTL1, RPL15, SPCS3, NEMP2, WDR26, SMYD3, SMPDL3A, ERLEC1, WEE1, TTL, STBD1, HMGA2, DLGAP5, P4HA1, IGFBP7, DPY19L4, ARID5B, NFATC3, POLR1F, H3-3A, RIPK2, ENDOD1, SETD5, GRK4, OXCT1, PRICKLE1, MMP14, ANKAR, TMEM50B, SLTM, PPP3CA, INTS8, DGKD, ARL5B, TMEM131, HDHD2, ME3, LEPROTL1, HECTD1, STARD4, CISD1, MFSD11, PTEN, RAVER2, KMT2E, PECR, HNRNPA0, LRRC34, RB1CC1, AHI1, CEP170, NUBPL, PET117, ZMYND11, CHEK1, NR3C1, PARP12, BTF3, BLK, HEXIM1, E2F5, CHD7, MYCBP2, TEX2, IMMP1L, WDR11, CNST, ELOVL5, PRMT9, CGAS, PRH1, YBX3, WDR91, RAG1, ACBD3, C2orf69, HTR7, CAND1, LNX2, SARAF, FAHD1, EIF3E, TCEA1, PCM1, PEX3, CCDC34, RAPGEF6, ZNF518A, DONSON, COX6C, FUT4, TBCC, GLS, ADH5, ACBD6, IQCB1, MED28, CDK9, MTO1, EIF4E, IVD, PPM1B, SLC67A2, CYTIP, TNFSF4, SFT2D3, RWDD4, TXNDC16, NOL7, GPATCH11, ARL15, ASAP2, DAD1, CCDC122, ERCC6L2, BRWD1, DNAJB14, SCARB2, DTNB, CCPG1, SLC35A3, SMC6, MIX23, THAP6, ARID2, BAZ2B, H4C9, ANXA2R, SHLD2, CEP44, DOP1A, C4orf33, HNRNPF, MBOAT1, PLXNC1, SMARCA5, THAP2, HSPE1, ERCC8, STK38L, DOCK4, CCDC148, FCHSD2, CAPN7, LSM14A, B3GLCT, KDM6A, RTN4IP1, UTP3, WASL, STRADB, TUBA1B, KRAS, PRPF40A, RUNX2, ATAD5, LEF1, TNKS, UBE2D1, C2orf15, NAA38, ERMP1, NUDCD2, TARBP1, NSMCE3, PNMA1, WDFY3, AMMECR1, KLHDC2, SINHCAF, TEFM, ZNF398, OSR2, JMJD1C, EPB41, H2BC11, EBF1, MOV10, SPATS2L, IRAK3, KAZALD1, C15orf61, KIF11, MBD4, C21orf91, HOMER1, SPEN, SMCHD1, CEBPZ, ZNF507, ATP6V1C1, HIF1A, DECR1, RNF149, FNBP1, TTC21B, RNF135, DERA, IRAK1BP1, CCDC6, CCT4, PAXIP1, SATB1, ELP4, ZNF33B, BACH2, EAF2, NIPAL2, UBE2H, TPD52, SLC25A36, PRPF39, AP3B1, AK5, GEN1, RUSF1, ZC3HAV1L, POLR2B, MYL12A, RHOH, VWA8, FBXO4, ZSCAN9, RASSF3, TWF1, ZFX, ANKRD13C, RAP1GDS1, GPBP1, EXOSC3, FBXO45, DEPDC1, ZMPSTE24, LSM1, RRM2B, GEM, ABCD3, SPTBN1, N4BP2, STEAP3, SOS2, CENPC, MSL2, PTK2, TMF1, METTL21A, RINT1, ANO6, COQ8A, EZH2, ARL14EP, AEBP2, ADAT2, RBM28, EAF1, SRD5A3, SESTD1, SRP54, VPS13A, USP33, RBM12B, RMND1, PRRG4, APBB1IP, POPDC1, FRS2, ATG3, DHRS7, CLOCK, BBOF1, DIPK1C, TTC32, THUMPD2, DNAJC21, QRSL1, DIP2B, PRIMPOL, PDE3B, PRPF38B, RAP1B, NUSAP1, RAB14, SND1, MYC, CPEB2, CBLB, RNF139, TCP1, USP24, AFF4, ROCK1, SEC22B, ICA1L, BTG1, FRAT1, RAB33B, AASDHPPT, ZDHHC3, ZEB2, KIF18A, SLC35A5, RAB12, HASPIN, FERRY3, FAM133B, MCUB, STAT1, PKP4, HAGH, NSD3, BAG4, MEX3C, C6orf120, MACIR, CDK8, FBXO36, TMEM62, RANBP9, ITGA4, UQCC6, SMIM14, ATOSA, GMPS, OSGIN2, KIF23, AFTPH, CEP78, FAM91A1, SAMD4A, KPNA4, IVNS1ABP, CDC40, RFC1, NOA1, AVEN, SDCCAG8, CHD9, NDUFS6, ZC3H13, SMARCA2, REPS1, MAP3K1, TMEM60, ZFHX3, PRRC1, RBM48, NIN, COCH, LRRFIP2, PSMD12, AASS, CPD, AGL, CEP350, PHF11, EPM2A, PLEKHM3, IER5, ABHD13, TRAF3IP2, IGHMBP2, RNF10, FBXO28, DEPDC1B, SLC71A1, ZCCHC8, DCPH1, DIS3, APBB2, ANKRD37, EFNB2, DCAF13, DDHD2, GCFC2, PBK, HNRNPK, HHEX, HERC1, SPIN4, GLRX2, CNOT11, UBXN7, ADIPOR2, ELP1, HADH, PRSS12, ASCC3, TBC1D19, IFT80, HOXA10, CFLAR, DSTYK, KCNK12, MAN2A1, NCBP2, GOLPH3, CPLANE1, KIAA1958, KDM1A, ASB3, APC, SCML4, MLLT3, CHCHD1, MAPRE2, NOL8, IFIT5, MTCH2, METTL15, SKP1, DBF4, R3HDM1, HBB, EXOSC8, ARPP19, EPM2AIP1, AKAP13, UHMK1, PHIP, ECHDC1, UBXN4, ZBTB40, NIPBL, CCNT2, TMEM169, SLC35F5, PAPOLA, PIGF, SKIDA1, TSC22D1, CHST11, IFT122, LACC1, CILK1, VEZT, CDKN2AIP, MTHFS, HP1BP3, DPYD, PHC3, CDK19, PRKCE, RPL36AL, KLHL42, LRIG1, ARL6IP6, SLAIN2, ABCE1, TIPARP, HEXB, RBBP8, IFNAR2, HADHB, SERP1, LIG4, RAB2A, VCPIP1, ANKRD17, CD274, CENPN, IFT56, PPP3CB, CTNNAL1, PPHLN1, SNX16, NAPEPLD, RWDD1, TRAPPC12, SLMAP, TRPM7, INTS2, MTMR2, PGGT1B, NEK1, TYMS, PPP2R1B, ZSWIM6, FANK1, SLC25A32, ATP5IF1, CCND3, WDR27, UQCRC1, PHF10, SIAH2, ZNF397, NNT, EPB41L2, HINT1, KLHL24, POLK, DCAF10, PREPL, FAM120AOS, AAK1, GLT8D1, FAM114A2, ATP2C1, DNAJC25, GALK2, AFF1, LYN, RERE, FBXW2, GPCPD1, CDK13, HMMR, PROM1, IRS1, TM2D2, OCIAD1, CDC27, PUS7, IKZF2, TMEM65, STK17B, SLC35G1, MED30, OTULIN, VLDLR, ASNSD1, ARNT, TYW5, SEC31A, STK26, ARHGAP18, PRDM2, NLRC5, SPCS1, ZHX1, MRPL13, TBC1D2B, GLMN, KMT2A, MMS22L, YWHAZ, IFT88, ZNF639, MOB4, TNPO1, ANKRD49, ADAM17, CTCF, HIBCH, TMEM168, HNRNPU, SERINC5, PURA, FBXW4, NADK2, CDKN2C, GFPT1, USP53, GPATCH2, RMI1, LPAR6, ECPAS, ANKHD1-EIF4EBP3, INTS9, CD164, GDI2, NUDT9, SDCBP, ADAM10, TXNRD1, FANCL, FNDC3A, CHAC2, CERT1, GTPBP10, SGK3, EDEM3, SGO2, PIBF1, MAML3, HS2ST1, BLOC1S5, MINDY2, SLC35B4, PRMT3, PTDSS1, PDLIM5, TFDP2, CELF2, RORB, DOCK8, MTERF3, ESCO1, PMPCB, TTC14, WDR33, B3GALNT2, MON2, BAHCC1, EXOSC7, MEST, METAP2, DNM1L, TSLIG1, KRIT1, EIF4H, GUCY1A1, TPGS2, DNAAF10, FNIP2, GPSM2, ERAP1, LIN54, CITED2, TXNDC9, STIM2, EBAG9, NXPE3, LNPEP, VGLL4, PKD2, EYA1, PITPNC1, RAF1, ELF1, ABL1, CCN2, ADAM22, ANAPC10, SDHAF3, ADSS2, NCOR1, FNBP1L, LAMP1, LMNB1, MEF2C, MRE11, EPC2, EEA1, KHDC1, ZNF846, ARAP2, LSM6, ASAH1, ATP10D, PIGN, RELCH, MKRN2, GOLIM4, DCK, SEC61B, SOCS2, FAM43A, NFKB1, XPO5, UBC, TCF12, ZC3H14, TTC39C, MINPP1, ABHD15, SLFN11, PHTF1, NEMF, RUNX1, CPSF2, TUT4, RWDD2A, ZNF410, REV1, ARID4A, TEX10, MANEA, PPP2R5C, NAP1L4, RNF19A, AZI2, MND1, KAT6A, APIP, KLHL13, CD109, WDR76, CBR4, ITFG1, LRRC58, GABPB1, TLK1, SYK, PTCH1, ZFYVE9, C1orf53, MEMO1, TIFA, RALBP1, PSMC2, TRAPPC8, IGF2BP3, GPR176, ATR, NAA16, CACNB4, CDC50A, KBTBD3, ATP2A2, ZCCHC2, ZNF292, BTBD1, CCNL1, ZBED5, HACD3, COMMD10, NRP1, NDUFAF6, OTUD4, FUT8, RNF170, TMA16, STARD7, FNIP1, ANKIB1, ABHD17B, ZNRF1, ZFP91, FRYL, DRC8, DTD2, HPS3, BBX, HPSE, MTPN, AFG2A, SRI, PIGP, KLHL20, KIF2A, DOK3, CERS6, STT3B, PPP1R12A, FH, ZBTB10, XRRA1, RCHY1, PDS5B, CASP8, AASDH, EIF2A, ATP6V0D1, KCMF1, EIF2AK3, STK39, EEF1A1, RIF1, CHORDC1, ALG5, RNASEH2B, ZBTB35, HEXIM2, LCA5, PROS1, POLR3G, LRRC8D, CREBZF, PTGER4, PAIP1, HSD17B11, ANKRD26, GCLM, WRNIP1, RESF1, ANAPC13, CTBS, HMGB2, CSPP1, MTBP, TMEM123, JKAMP, L3HYPDH, USP1, LRRC8C, LARP1B, MKI67, PHTF2, LPXN, MELK, CAB39L, MAN2A2, RPL5, NPC1, TBX18, TMEM41B, SLC25A3, ASPH, BLTP3A, ARGLU1, PDE7A, TNKS2, LMBRD2, TBC1D31, TOPORS, TOR3A, ATP8A1, PELI2, PPP1R3B, ANAPC5, MTR, GSR, BMP2K, CEP83, CEP55, NBPF1, MIMS1, RIC1, SLC7A6, ATP5PF, SLC1A4, USP39, HNRNPD, SKP2, C3orf38, NCAPG, CD47, GAB2, CASD1, SIK2, FBXL4, REV3L, ULK4, TNFRSF11A, NCK1, MARK1, ATG10, DTWD1, MYO5A, CLASP1, CAT, NEK7, CDCA2, HBEGF, MAN1A2, RCBTB2, RBM15, ANGEL2, RNF34, PPAT, ATP11B, USP38, GABPA, TP53I13, EIF5B, SPIRE1, SREK1IP1, PIGL, GPR137C, PPA2, PAK2, MEIS1, DNAAF2, TOP2B, MAD2L1, BICD1, VPS54, FBXO8, MTF2, BMPR2, FNTA, LOC728743, MIS18BP1, SLC35E3, PTPMT1, KCTD12, COX18, MRPL21, CDC25A, ORMDL1, RRAGC, FNBP4, NUP88, KPNA3, TPST1, AGPAT5, ARID4B, PABPC4, SRP9, UBN2, HSD17B12, KDSR, MLH1, GTF3C4, APOLD1, TATDN3, PDCD6IP, PDS5A, ORC5, SLC44A1, STXBP5, EFCAB13, SNTB1, WIPF1, GNPDA2, KCTD3, MAP3K8, NUDT3, MAT2B, TSGA10, PODXL, FAM111A, TRIM25, NID2, GGH, HLX, COG8, ARFGEF1, PSMD6, ATAD2, ANKHD1, PJA2, KCTD9, ZNF696, SLF1, SERBP1, CHPT1, JAK2, SRPK2, C8orf76, CCDC69, GPR150, VAPA, NUDT15, ITGAV, ZBTB41, PFN4, CYBRD1, ERV3-1, CUL1, ANKRD50, CDKN1A, SETDB2, BCL6, GAS7, TXNDC15, DTX3L, MIA2, ATP6V1H, UBASH3B, MBLAC2, CDK5RAP1, LCLAT1, CAMK2D, AKR1B1, ISCA1, DCLRE1A, LYSMD2, DDHD1, UBR3, BLTP3B, ATP1B3, CENPP, RNMT, NCBP1, ZZZ3, PIK3CD, TAPT1, HMBOX1, CLK4, NAF1, EOGT, MRPL57, HDDC2, CLCN6, CEP76, ZMYND12, BYSL, MTHFD2L, ZFP36L2, NSMAF, MFSD1, HENMT1, MID1IP1, GPR63, FOXJ2, SCAF11, TRUB1, AP3S1, ADAR, CRAMP1, FAM227B, FHIP2A, CRTAP, RDX, FKBP5, AMDHD2, E2F8, UQCC3, GNAQ, STYX, AMD1, KCNQ5, ZFP30, GGPS1, SCAMP1, PCMTD1, TRIM33, HIPK3, TTC3, PTMA, RNF145, UBP1, ALG6, VILL, TMEM117, STAG2, FIP1L1, TFB2M, KTI12, ZCCHC7, BORCS5, XPR1, AGPS, ZKSCAN8, CD24, BCL2L11, DGUOK, BCLAF1, PBX3, ZBTB25, ZNF786, FGFBP3, DIS3L, UBTF, ZNF277, IARS1, TMEM230, SOS1, TNFAIP8, DMXL1, PICALM, TDP2, PRR4, GDF11, COA5, RBBP5, LBH, GREM1, BRAF, HSPD1, CAPZA1, DPH5, ENC1, PCDHGC3, TMEM165, BAZ1A, LAPTM4A, AHCTF1, PRELID3A, PHF19, PLPP5, SLC12A2, MAP4K5, SYNCRIP, RPAIN, MAP3K5, PPCS, ANKRD40, CALHM6, SCLT1, GANC, PRP4K, SLAIN1, DR1, MBIP, NEGR1, PMAIP1, ERBIN, TDRD3, NAA30, BCL2, NLN, RCSD1, ATAD2B, PRDX1, NCOA7, VPS33A, THAP5, RPS27L, SYNJ2BP, KIF20B, SYNJ1, RIOX2, COPS2, CDKN3, DNAJB9, TTC7A, MAGI3, FBXO42, SLC11A2, CCNC, ORC3, ZNF800, CCSAP, TGFBR2, FEM1C, ZSCAN25, FOXO1, ZNF346, MPZL1, DYRK1A, SMAP1, NIPSNAP3B, GADD45A, TFRC, FRMPD1, NFAT5, LRRC28, NSD1, ADGRF3, AMACR, PTGES3, CEP192, STAMBPL1, WNK1, CDK17, TMEM68, TRIP12, GNG5, SETD2, PPM1L, CAAP1, PARP16, SHPRH, GRB2, CRIPT, NOP14, NT5E, DBR1, CDPF1, BCR, ZBTB1, ASPM, RRAGA, FAM177A1, CPSF6, EMB, AGO3, PAX5, ERC1, HADHA, MEIS2, TRIM24, TMEM64, LRCH1, F2R, VIRMA, PLPP1, CDC73, TGS1, POFUT3, SETD7, APPL1, RASSF1, HSPH1, LRR1, CDK6, SPIDR, TICRR, SLC16A1, MRPS30, SAR1B, REL, ABITRAM, KAT2B, GLUD1, PSMA1, GAB1, SUPT3H, FOXP1, BCL7A, NFYB, UBE2K, ADAM9, SELENOT, RBBP4, UBXN2B, ZFAND1, WDFY2, S1PR1, LRRK1, FKBP3, BCAT1, MBNL3, NDUFC1, DYNC1H1, MED13, CACHD1, HOXA9, CTBP2, PAICS, AKAP9, CENPE, GALNT2, MTDH, TM2D3, FAM3C, ANP32E, ZHX2, TM9SF3, SYT1, MEF2A, PTPRR, TOP1, MAP3K20, SPATA17, AP5Z1, PPID, PCNX4, BPNT2, ACOT13, KLHDC1, MPC2, MTMR6, CCDC7, VRK2, OSBPL1A, AFG2B, CEP85L, CGGBP1, RBX1, TNRC6B, USP6NL, MSRA, LRRCC1, PEX1, FEM1B, TIGD2, OSGEPL1, SECISBP2L, PARP15, ACAA2, TMEM267, PITHD1, PLCB1, PGBD1, FOXJ3, ZNF280D, NREP, LHFPL6, LEMD3, WDR53, IRF2BP2, STK17A, PSMD14, HOOK3, TSC22D2, DICER1, PCGF5, MTIF2, CRKL, FBXO5, VAV3, ZNF326, DNAJC25-GNG10, SKA3, CDC37L1, PRKAA1, TRAK2, MAPK14, FGF9, ZNF670, HAAO, G3BP1, IGF2BP2, RIGI, TES, SGPP1, YTHDF3, RASSF5, N4BP2L1, RUFY3, FBXO34, MED20, PLAA, FBXW7, SACK1D, RBM33, CEPT1, C9orf85, PARK7, BRIP1, ATXN1, LATS1, NUP58, STK38, BAG2, PLAC8, NDUFAF2, PDF, DAAM1, ZSCAN16, RC3H2, CMC1, TMX1, SNX25, RABGAP1L, ACSL3, PTPN12, ZSCAN26, SEC24B, GNB4, DDB2, THAP1, FLI1, EXOSC6, ZNF589, RAP2A, VPS13B, FAM8A1, TRAPPC11, ESYT2, UNC50, CMC2, MCTP1, C9orf40, FAM120A, CCNYL1, BCAS4, NKIRAS1, E2F7, TBC1D14, LUC7L2, PALM2AKAP2, FBXL5, MRPL39, PPP2R5A, CDC42SE2, MCFD2, SEPSECS, ZNF592, HERC6, FAM162A, LNP1, WTAP, ATL1, RNF146, UBL3, ZFP82, OIP5, ZNF655, PNP, MCL1, UBQLN1, NAB1, PARP14, FMNL2, PKIA, C5orf24, TMEM220, REEP3, ARID1B, DCAF7, RAP2B, NHLRC2, GALNT7, BTAF1, FBXO11, NOCT, ACTA2, PDSS1, PRDM1, PGRMC2, GALC, PLEKHF2, UCHL5, ARHGAP10, HMGB1, PEX39, MRPL36, TBK1, TNPO3, MOB1B, ETS2, TBC1D5, UBE2J1, KCNMB4, TSTD2, SLC30A5, MTHFR, ARSB, CXCR4, ATRNL1, NCOA2, ARHGEF6, UCK2, CRTC3, HDIP1, HIVEP2, ARL9, FZD3, NEK9, PRDX6, MAPK6, CHIC2, PIGY, HSDL2, DHX29, EEF1AKMT1, MPHOSPH10, RAD54B, PGM2, PXT1, PELI1, PPTC7, VPS36, IL17D, CEP120, DLAT, ALDH5A1, HSF2, BCL11A, DSCC1, DNAJC2, ARHGEF7, LIMA1, ST8SIA4, CIP2A, LAMP5, TOR1AIP1, ANKRD42, TAF4B, CD55, HERC4, FBXW11, PSMG1, GATAD1, DZIP3, XPA, IL6ST, RARS2, DCAF16, GPR180, SMC2, ATE1, PPM1H, ABCB10, MDFIC, INTS14, DNAJB6, NIP7, ATL2, CCNY, ZC3HAV1, TPX2, IDE, AP1S2, ME2, NDUFAF7, RNF220, ZNF143, KIAA0825, CAMKMT, WASF1, KLRK1, SENP6, NDUFB1, NELFA, SNX13, SFXN2, ZBED11, DPYSL2, AK3, CREB3L2, SLC25A13, TTPA, SLC9B2, PDE4DIP, ZFC3H1, PLD1, IMPA1, PDE12, TOMM70, YAF2, BLOC1S4, DDX31, TRIM4, ERO1A, SC5D, ITSN2, USP43, GRSF1, SSBP2, VDAC1, CCDC138, DOCK11, RCN1, PAN3, TMEM87A, ZNF638, KBTBD8, AP3M1, CNOT2, GLRX5, TBC1D8, ITPR2, ARL6IP5, IRF2, CLASP2, ETV6, ATG12, CLEC14A, CEP63, ZNF777, SMAD1, NOG, NIPSNAP3A, TTBK2, SRSF8, SELENOI, OPN3, RNF125, TRA2B, ABRAXAS1, TAF2, DERL1, DSE, ADRB2, EDEM1, UAP1, ATXN7L1, ZFR, MGAT4A, MAP3K14, UBA5, SOX4, NSL1, METTL6, UGDH, PMS1, WBP4, ECI2, PARP4, XRN1, PIGK, MBNL1, CASP3, ZC3H12C, FAM135A, WT1, H2AC11, SNX30, ST7L, FANCM, MTERF4, NRIP1, PPP4R3B, NEDD4, UHRF2, ZCRB1, ARHGAP5, ANKRD46, MED13L, QSER1, SLC25A40, ARPP21, DPT, SMC4, NDUFB9, MANBA, PPP4R3A, ZDHHC21, HMGN3, QTMAN, IFIH1, ITPRID2, ITPRIPL1, HOXA7, PHKB, RSBN1L, GTF2E2, PLAG1, ARLN, EXOC6, TRAPPC6B, NHLRC3, MYO10, ELMOD2, HINT3, RRAS2, TMEM38B, IPMK, CHCHD7, PPP3R1, PPP1CB, KLHL11, SLC35G2, PIP4P2, TRIM14, SKIC3, TMEM245, TBC1D4, DLG1, XRCC2, MARVELD1, CCDC88A, OPA1, POLR1D, FRMD4B, EXO5, RWDD2B, RO60, USP47, PDHX, ABRACL, TMEM41A, CNIH1, PTBP3, MLLT11, PHLPP1, ARL3, PPIC, IL15RA, CD70, PCNP, MGST2, PEX2, ZC4H2, MTX2, IKZF1, SAP30, ETNK1, STXBP5L, CCNE2, SRSF2, ST7, TSHZ1, AKIRIN2, USP13, DCUN1D5, AZIN1, ASH2L, STX17, DUSP22, UFL1, BCAP29, HEXA, TIA1, SAV1, FAF1, PNO1, CARNMT1, NBAS, LYPLA1, MYB, POGLUT3, GORASP2, RSBN1, RHOBTB3, YWHAG, POLE2, CDKN1B, CD38, ACO1, DIPK2A, NDUFC2, PSPC1, ALG2, SOD2, MIDEAS, DCAF6, RBM26, C18orf54, DRAM2, RPAP2, TMEM70, ITM2B, CNOT6L, DNAJC15, METTL9, YY1, OTUD1, RCL1, ADK, PLEKHG3, LDLRAD4, FGD6, NVL, TMPO, CWC27, ATP5F1A, TEX30, CIITA, ERG, TWSG1, LETM2, KIAA1328, DDX60L, TWIST1, SCCPDH, L3MBTL4, PDIA4, ITPKB, MYO18A, ZC3H15, MRPL19, SLC35A1, DCBLD1, TP53BP1, MTREX, FRY, USP45, PLPBP, IGF1R, MAML1, PIK3CA, SLC22A16, MRPL18, ARSK, UVRAG, RCBTB1, IFT74, MGAT2, NUDT6, XBP1, MKLN1, ZRANB3, EPC1, ACAD11, ACAT1, GXYLT1, DCP2, APBA1, UBXN2A, PDPN, XKR4, SQLE, SMAD9, RNF168, MCEE, SLC38A1, MAP4K3, SPRY2, GLG1, TRANK1, TRIP11, TATDN1, SIDT1, SMAP2, FAS, DMTF1, PARP8, PYCARD, DENND1B, SLC39A8, PAG1, PGM3, TNFSF13B, GPX7, FAM78A, TMEM243, AGTPBP1, PLCL2, CTSC, SLC39A10, TRIM8, LMO2, LRRC2, SMARCE1, AP4E1, DOCK7, HNRNPR, EFR3A, SYPL1, PM20D2, CRISPLD1, RAD51AP1, EID2B, KIF5B, NFE2L2, REST, PDLIM1, LMO4, RAD21, CYFIP1, MFAP3, RBM43, SREBF2, DUSP1, CDK14, NAA15, CCNB2, RHBDD1, PSMG2, FBXO33, PCBP1
Column: mmc1.xls-MLLN_prom_RS411-MLL_prom_RS411
Caption: (Figures 1B–1D). We identified 603 gene targets that met all three criteria (Figure 1D; **Table S1**)  Table S1. MLL-AF4 ChIP-Seq Target Genes in RS4;11 and SEM Cells, Related to Figure 1

Paper: PMC3607232 (part 1 of 8)
